Paper: PMC10654497
Source: Rummagene, which extracts columns of genes from supplementary tables. Genes are given as human symbols even where the study used another organism, and not in the table's order.

Column: 41598_2023_47328_MOESM2_ESM.xlsx-Sheet1-Table_1_Antibody_information
Caption: We cultured Beas-2B, A549, and H**1**  Supplementary Information 2
Genes (6): SLC1A5 SLC11A2 SLC39A7 SLC16A1 SLC39A14 SLC3A2

Column: 41598_2023_47328_MOESM1_ESM.csv--name; 41598_2023_47328_MOESM1_ESM.csv--shared_name
Caption: networks. Then, we imported this information into Cytoscape software for analysis or Degree scoring (**Supplementary data**)  Supplementary Information 1
Genes (10): SLC38A1 SLC25A28 SLC39A7 SLC3A2 SLC40A1 SLC16A1 SLC1A5 SLC7A11 SLC39A14 SLC11A2
